Paper: PMC6754133
Source: Rummagene, which extracts columns of genes from supplementary tables. Genes are given as human symbols even where the study used another organism, and not in the table's order.

Column: pone.0214901.s011.docx-0-Symbol; pone.0214901.s011.docx-0-Symbol_1
Caption: PGF, LYN etc. (expression levels for Nilotinib targets and Hh pathway components[57] provided in **S4 Table**)  Transcript levels of Hh Pathway components and Nilotinib targets in DAOY cells (RPKM values).(DOCX)  Click here for additional data file
Genes (35): ABL1, ABL2, CA12, CDC42BPB, CLK1, CSF1, CSK, DDR1, DDR2, EPHA2, EPHB2, EPHB4, FYN, GLI1, GLI2, GLI3, LYN, MAP2K5, MAPK11, MAPK14, MAPK8, MAPK9, NQO2, PDGFA, PDGFC, PDGFRA, PDGFRB, PTCH1, SMO, STK10, SUFU, TAOK1, TAOK2, TAOK3, YES1
